Source: Rummagene, which extracts columns of genes from supplementary tables. Genes are given as human symbols even where the study used another organism, and not in the table's order.

Genes (5): DES GAPDH RPL32 VIM YWHAZ
Column: Table_1.DOCX-0-Acronym
Caption: using Primer3Plus web software1 and the complete information of the sequences are reported in **Supplementary Table 1**  Click here for additional data file

Paper: PMC6978684
